Paper: PMC6057324
Source: Rummagene, which extracts columns of genes from supplementary tables. Genes are given as human symbols even where the study used another organism, and not in the table's order.

Column: 5214187.f1.docx-2-Gene_Symbol
Caption: Table S1: siRNA sequences of SLC15A3. Table S2: primer sequences. Table S3: solute carrier genes upregulated by HSV-1 in PBMCs. Figure S1: SLC15A4 gene expression in SLC15A3-silenced cells  Click here for additional data file
Genes (24): SLC35G6 SLC39A1 SLC3A2 SLC7A11 SLC41A2 SLC6A12 SLC43A2 SLC39A8 SLC31A2 SLC2A6 SLC25A24 SLC25A28 SLC38A5 SLC1A3 SLCO3A1 SLC15A4 SLC7A7 SLC15A3 SLC35A4 SLC7A5 SLC1A4 SLC35F5 SLC35A5 SLC43A3
